Paper: PMC11215297
Gene lists read by software from the paper's tables and supplementary files (Rummagene). Names were converted to human gene symbols, whatever the organism studied; row order is not kept.

Column: mmc1.pdf-1-Unnamed_1
Genes (18): ACTB ARF1 ATP2A3 CCT7 CDK14 ENO1 ERBB4 HSPA5 HSPD1 MRAS PPP2CA RAB11A RASD2 RASL11B RHOB RPS6KA2 TUBB2B YWHAH

Column: mmc1.pdf-1-Unnamed_2
Genes (18): ACTB ARF1 CDK14 ENO1 ERBB4 HSPA5 HSPD1 MRAS PPP2CA PRKAR2B RAB11A RASD2 RASL11B RHOB RPS6KA2 SMG1 TUBB2B YWHAH

Column: mmc1.pdf-1-Rank_methods_in_CytoHubba
Genes (18): ACTB ARF1 ATP2A3 CDK14 ENO1 ERBB4 HSPA5 HSPD1 MRAS PPP2CA RAB11A RASD2 RASL11B RHOB RPS6KA2 SMG1 TUBB2B YWHAH

Column: mmc1.pdf-1-Unnamed_3
Genes (19): ACTB ARF1 ATP2A3 CCT7 CDK14 ENO1 ERBB4 HSPA5 HSPD1 MRAS PPP2CA RAB11A RASD2 RASL11B RHOB RPS6KA2 SMG1 TUBB2B YWHAH

Column: mmc1.pdf-1-Unnamed_4
Genes (16): ACTB ARF1 CDK14 EPHA4 EPHA7 FUT1 HIPK2 MARK1 MCC MRAS PRKCD PRKCE RAB11A RASD2 RHOB SMG1

Column: mmc1.pdf-2-Unnamed_1
Genes (19): AKT1 ARF1 CDK14 EPHA5 EPHA7 FLT4 HSPA5 LRRK1 LRRK2 PKN2 PRKCD RAP2A RHOB RHOBTB1 RPS6KA6 RRAS SGK1 UBQLN1 YES1

Column: mmc1.pdf-2-Unnamed_2
Genes (19): ACTB AKT1 CDK14 FLT4 LRRK1 LRRK2 MRAS PKN2 RAP2A RASD2 RASL11A RASL11B RHOB RPS6KA6 RRAS SGK1 STK32C UBQLN1 YES1

Column: mmc1.pdf-2-Unnamed_3
Genes (20): AKT1 ARF1 ARF4 CDK14 EPHA7 FLT4 LRRK1 LRRK2 MAP2K5 MCC PAK1 PAK5 PKN2 PRKCD RAP2A RASL11A RHOB SGK1 SIK3 YES1
